Paper: PMC10593216
Gene lists read by software from the paper's tables and supplementary files (Rummagene). Names were converted to human gene symbols, whatever the organism studied; row order is not kept.

Column: ppat.1011685.s004.xlsx-Sheet1-Gene_name
Caption: gene information for 18 clusters and cell type annotation is shown in S3 and **S4 Files**  Marker genes expression in each cluster.(XLSX)  Click here for additional data file
Genes (47): ADGRL4, BCL11A, BMX, CCL20, CCR4, CCR6, CD28, CD3D, CD4, CD79B, CD80, CD83, CD86, CD8A, COL1A1, COL1A2, COL6A1, CSF3, DNAJA4, DRD4, EHF, GNLY, GZMA, HSPH1, ICOS, IFNG, IL17A, IL1B, IL2RB, IL7R, MAF, MYH11, NOS2, PODXL, RNASE6, RORA, SATB1, SFTPA1, SFTPA2, SFTPC, SNX22, TAGLN, TNFRSF1B, VCAN, VSIG4, VWF, XCR1

Column: ppat.1011685.s006.xlsx-DifferMarker_Control-vs-H9N2-GeneName
Caption: macrophages of H5N1 group, and macrophages of H9N2 group (Fig 2A and 2D, and **S6 File**)  Differentially Expressed Genes (DEGs) in bulk or each cell type between H5N1 or H9N2-infected and uninfected groups.(XLSX)  Click here for additional data file
Genes (1452): ABCC1, ABCC4, ABCC5, ABCD2, ABHD12, ABHD14B, ACADL, ACE, ACO1, ACOD1, ACOT7, ACOX1, ACSBG2, ACSL1, ACSL4, ACTB, ACTG1, ACTN1, ACVR1, ACVRL1, ADAMTS1, ADAMTS19, ADAMTS3, ADD3, ADGRF5, ADGRG2, ADH5, ADSL, ADSS2, AEBP1, AEBP2, AFAP1, AFF2, AFTPH, AGTR2, AHI1, AK4, AKIRIN2, ALAS2, ALCAM, ALDH3A2, ALDOC, ALOX5AP, ALYREF, ANAPC15, ANAPC16, ANKHD1, ANKRD10, ANKRD11, ANKRD13D, ANKRD44, ANO5, ANP32E, ANXA1, ANXA11, ANXA2, ANXA5, ANXA6, AP1S2, AP2A2, AP2M1, AP3M2, AP3S2, APBB1IP, APLP2, APOA1, AQP1, AQP3, AR, ARAP2, ARB2A, ARCN1, ARF4, ARFGAP3, ARGLU1, ARHGAP29, ARHGAP45, ARHGDIA, ARHGDIB, ARHGEF3, ARHGEF9, ARID4A, ARID4B, ARID5B, ARL1, ARL4A, ARL4C, ARL6IP5, ARNT, ARPP19, ARRDC3, ASB8, ASS1, ATIC, ATOH8, ATP1A1, ATP1B1, ATP1B3, ATP2B1, ATP5F1B, ATP5MF, ATP5MJ, ATP5PB, ATP5PF, ATP6AP2, ATP6V0B, ATP6V0C, ATP6V0D1, ATP6V0D2, ATP6V1A, ATP6V1B2, ATP6V1E1, ATP6V1G1, ATP6V1H, ATRN, ATRX, AZI2, B2M, B3GNT5, BAMBI, BASP1, BATF, BAZ2B, BBIP1, BCAP29, BCL11B, BCL2A1, BCL2L15, BCL6, BHLHE40, BHLHE41, BIRC2, BLK, BLNK, BMP2, BMP4, BNIP3, BOK, BORCS6, BRD1, BRD10, BRD8, BSG, BTF3, BTG1, BTG2, BTK, C12orf75, C1QA, C1QB, C1QC, C1QTNF2, C1S, C3, C3AR1, C3orf70, C4A, C5orf24, CACYBP, CADM1, CALCB, CALCRL, CALD1, CALHM6, CALM2, CALR, CANX, CAPN11, CAPRIN1, CAPSL, CARD9, CARHSP1, CASK, CASP8AP2, CAST, CBFA2T3, CBLB, CCDC6, CCDC80, CCDC88A, CCDC88C, CCL1, CCL17, CCL20, CCL4, CCN1, CCND1, CCNG2, CCNI, CCNL1, CCPG1, CCR2, CCT5, CD1B, CD1C, CD247, CD28, CD2AP, CD300LG, CD34, CD3D, CD3E, CD44, CD47, CD48, CD5, CD63, CD7, CD80, CD81, CD82, CD83, CD99, CDC42EP4, CDC42SE2, CDK11A, CDK2AP1, CDK5RAP1, CDK6, CDKN1A, CDKN2A, CEP350, CFLAR, CHAC1, CHD7, CHMP2A, CHMP6, CHMP7, CHST13, CHURC1, CIRBP, CITED4, CKB, CLCN5, CLCN7, CLIC2, CLINT1, CLN6, CLTA, CMIP, CMKLR1, CMKLR2, CMPK2, CMTM3, CMTM7, CNDP2, CNN2, CNN3, CNOT7, CNP, CNTRL, COL4A1, COL4A2, COMMD1, COMMD2, COMT, COPA, COPE, COPS2, COPS4, COPZ1, COX4I2, COX6A1, COX7A2, COX7A2L, COXFA4, CPNE8, CR1L, CREB3, CREBRF, CREG1, CRELD1, CREM, CRIP1, CRY1, CSF1R, CSF2RA, CSF3, CSF3R, CSNK1A1L, CSRP1, CST3, CST7, CSTA, CSTB, CTDP1, CTLA4, CTNNB1, CTSA, CTSB, CTSC, CTSD, CTSH, CTSK, CTSS, CTSV, CTSZ, CTTNBP2NL, CWC15, CWC22, CXCL8, CXCR1, CXCR4, CYB5A, CYBB, CYP1A1, CYP3A4, CYP4V2, CYRIA, DAB2, DAD1, DAG1, DAP, DAPK1, DAZAP2, DBI, DBR1, DCLK3, DCP2, DCTN3, DCTN6, DDRGK1, DDX19B, DDX3X, DGKZ, DHX36, DIAPH2, DIDO1, DIO2, DIP2B, DKC1, DNAJA1, DNAJA2, DNAJB2, DNAJC1, DNAJC2, DNASE2B, DOCK2, DOCK9, DOT1L, DPEP2, DPP7, DPYSL3, DRD4, DST, DSTN, DTX2, DUS2, DUSP1, DUSP23, DUSP5, DUSP7, DYNC1H1, EDF1, EDN2, EEF1A1, EEF1B2, EEF1D, EEF2, EEPD1, EFNB1, EGFL7, EGLN1, EGR1, EGR2, EHD2, EHMT1, EIF1, EIF1AY, EIF2AK3, EIF2B4, EIF2S3, EIF3A, EIF3B, EIF3D, EIF3E, EIF3F, EIF3G, EIF3H, EIF3K, EIF3L, EIF3M, EIF4A2, EIF4B, EIF4EBP1, EIF4G3, EIF5, EIF5A2, ELK3, ELL, ELMO1, ELMO3, ELN, ELOVL5, EMB, EMC3, EML4, EMP1, ENO1, EPAS1, EPHX4, EPRS1, ERAP1, ERCC6, ERH, ERLIN2, ERRFI1, ESD, ETF1, ETS1, ETS2, ETV6, EVL, EWSR1, EXOC3, EXOSC1, EZR, F10, F13A1, F3, FABP3, FAF2, FAM107B, FAM135A, FAM168B, FAU, FBLN1, FBLN5, FBP1, FBRSL1, FBXO34, FCER1G, FES, FGD3, FGD4, FGFR1OP2, FGL2, FHIP1A, FKBP1A, FKBP1B, FKBP4, FLI1, FLNB, FN1, FNDC3A, FNIP1, FOS, FOSB, FOXG1, FOXO1, FTH1, FUNDC1, FUT7, FXR1, FYN, G0S2, G3BP1, G3BP2, GADD45A, GADD45B, GAPDH, GASK1B, GATA6, GATD3, GCC2, GCH1, GCLM, GFPT2, GINM1, GIT2, GLCCI1, GLIPR2, GLO1, GLRX, GLRX5, GLTP, GM2A, GNA13, GNAQ, GNAS, GNG10, GNG13, GNG2, GNG5, GNLY, GOLGB1, GOLIM4, GOLM2, GPAT3, GPATCH11, GPATCH8, GPC4, GPI, GPR137B, GPR183, GPR34, GPX1, GPX3, GPX4, GRAP2, GRK3, GRK4, GSN, GSTA2, GSTA3, GSTM2, GSTM3, GTF2H5, GTF3A, GZF1, GZMA, H2AZ1, H3-3B, H3-5, HADH, HAVCR1, HBEGF, HBS1L, HDAC2, HDGFL2, HDGFL3, HEBP1, HERC1, HERC2, HERPUD1, HES1, HES4, HEXA, HIC1, HIF1A, HIVEP1, HIVEP2, HIVEP3, HK2, HMGB1, HMGN1, HMOX1, HNRNPA1, HNRNPDL, HNRNPH3, HOOK1, HOPX, HOXB7, HPCAL1, HS3ST1, HS6ST1, HSBP1, HSD17B4, HSP90AA1, HSPA5, HSPA8, HTATSF1, HYAL1, HYCC1, IBTK, ICOS, ICOSLG, ID1, ID2, ID3, IDH1, IDH2, IFI27L1, IFI30, IFI35, IFI6, IFIH1, IFIT5, IFITM3, IFNAR2, IFNGR2, IGFBP4, IGSF1, IGSF6, IL10RA, IL13RA2, IL15, IL16, IL18, IL1B, IL1R2, IL20RA, IL4I1, IL6, IL6R, IL7R, ILK, ING1, INHBA, INIP, INPP4A, INPP5F, INSIG1, IPMK, IPO5, IPO7, IRAK2, IRF1, IRF4, IRF7, ISCA1, ITGA4, ITGAV, ITGB1, ITGB2, ITGB3, ITGB5, ITM2B, ITPR1, ITSN1, IVNS1ABP, JAGN1, JAK1, JARID2, JDP2, JMJD1C, JPT1, JUN, KARS1, KAT6B, KDELR2, KDM4B, KIAA0232, KIAA0930, KICS2, KIF16B, KIF1B, KIF2A, KIF5B, KIRREL1, KLF13, KLF2, KLF6, KLHL18, KLHL24, KLHL7, KMT5B, LACTB, LAMP1, LAMTOR2, LAMTOR5, LARP4, LARP4B, LASP1, LATS1, LCAT, LCORL, LCP1, LCP2, LDHA, LEPROT, LFNG, LGALS3, LGMN, LHFPL2, LIMS1, LIPA, LMAN1, LMF2, LMNB2, LMO4, LPCAT1, LPIN2, LPXN, LRBA, LRP1, LTBP1, LUC7L, LUC7L2, LY6E, LY96, LYN, MACF1, MAF, MAFB, MAGI1, MAGOHB, MAN1A1, MAN2B2, MAP2K3, MAP3K3, MAP3K8, MAPK6, MAPKAPK2, MAPRE2, MARCKS, MARCKSL1, MARCO, MCAT, MCL1, MCOLN1, MDFIC, MDM2, ME1, MEA1, MEAF6, MECR, MED18, MEF2D, METRNL, MFSD2A, MGAT1, MGAT3, MGAT4A, MGLL, MGP, MGST1, MGST3, MIA3, MID1IP1, MITD1, MMP9, MOB2, MORC3, MPC2, MPHOSPH10, MPHOSPH8, MPP1, MRAS, MRPL18, MRPL24, MRPL44, MRPS12, MRPS2, MRPS28, MSL1, MSN, MST1, MT-ATP6, MT-CO2, MT-CO3, MT-CYB, MT-ND3, MT-ND4, MT-ND5, MTF2, MTG1, MTMR10, MTMR2, MTMR8, MTPN, MVP, MX1, MXD1, MXI1, MYC, MYH10, MYH9, MYL6, MYL9, MYLIP, MYLK, MYO1F, MYO9A, MYO9B, N4BP1, NAA40, NACA, NADK, NAGA, NAP1L1, NAP1L4, NAPA, NARF, NBEAL2, NBL1, NCF1, NCF4, NCKAP1L, NCOA3, NCOA7, NDEL1, NDRG1, NDST4, NDUFA12, NDUFA5, NDUFA8, NDUFAF8, NDUFB1, NDUFB10, NDUFB2, NDUFB3, NDUFB4, NDUFB6, NDUFB7, NDUFB9, NDUFC2, NDUFS4, NDUFS5, NDUFS8, NDUFV3, NET1, NFATC3, NFE2L2, NFKB1, NFKBIA, NFKBIZ, NHERF1, NINJ1, NISCH, NME2, NMI, NMNAT3, NMRK1, NMRK2, NOL9, NOS2, NPC2, NPL, NPM1, NPR3, NPTN, NR4A3, NREP, NRIP1, NSA2, NT5C3A, NT5DC2, NTMT1, NUAK1, NUB1, NUDT16L1, OASL, OAZ2, OCIAD1, OGDH, OGT, OLA1, OSBPL8, OSER1, OSTC, P2RY8, PABPC1, PACS2, PACSIN2, PAIP1, PALD1, PARP12, PARP9, PARVB, PARVG, PAXBP1, PCDH1, PCDH18, PCM1, PCMTD1, PCOLCE, PDCD4, PDE3B, PDE4B, PDE4D, PDGFD, PDK4, PDLIM5, PDS5B, PEAK1, PEBP1, PECAM1, PEF1, PER2, PFDN2, PFDN4, PFDN6, PFN1, PGAM1, PGK1, PGLS, PHACTR2, PHAX, PHF12, PHF14, PHF20L1, PHLDA2, PHTF2, PIAS1, PID1, PIGBOS1, PIGY, PIK3AP1, PIK3CB, PIK3CG, PIK3R1, PIK3R5, PIM3, PITPNA, PKM, PKN2, PLA2G7, PLA2R1, PLAC8, PLAT, PLAU, PLCG1, PLCL2, PLEK, PLEKHA1, PLEKHB2, PLEKHG5, PLEKHO1, PLIN2, PLIN4, PLK2, PLK3, PLOD1, PLPP1, PLS3, PLSCR1, PLXDC2, PLXNC1, PMAIP1, PMEPA1, PMP22, PNISR, PNN, PODXL, POLR1F, POLR2E, POLR2F, POLR2I, PPA1, PPARD, PPDPF, PPFIA1, PPFIBP1, PPIA, PPIC, PPIL4, PPM1A, PPM1D, PPP1CB, PPP1CC, PPP1R3C, PPP1R7, PPP1R9A, PPP2CA, PPP2R5A, PRCP, PRDX1, PRDX3, PRDX4, PRDX6, PREX1, PRKAR1A, PRKAR2A, PRKD3, PRNP, PRPSAP2, PRRC2C, PSAP, PSMA4, PSMA6, PSMB1, PSMB7, PSMD2, PSMD3, PSMD4, PSMD7, PSMG4, PTAFR, PTGDR, PTGER4, PTGR1, PTGS2, PTHLH, PTP4A1, PTPN1, PTPN12, PTPN7, PTPRA, PTPRE, PTPRJ, PTTG1IP, PXN, QPCT, RAB11B, RAB1A, RAB20, RAB27A, RAB34, RAB3IL1, RAB5C, RAB6A, RAB7B, RACK1, RAI14, RALB, RALBP1, RAMP2, RAP1B, RAPGEF2, RARRES2, RASA2, RASA3, RASAL2, RASGEF1A, RASGEF1B, RASGRP1, RASSF1, RASSF2, RASSF3, RB1, RBFOX2, RBM24, RBM26, RBM38, RBMX, RBPJ, RCOR3, REL, REV1, REXO1, RFTN1, RGS1, RGS13, RGS18, RGS2, RHOQ, RILP, RILPL2, RIN3, RIPOR2, RIT1, RNASE4, RNASE6, RNASEK, RNASET2, RNF11, RNF126, RNF19B, RNF214, RNH1, RNPEP, ROCK1, RORA, RPIA, RPL10A, RPL11, RPL12, RPL13, RPL14, RPL15, RPL17, RPL18A, RPL19, RPL21, RPL22, RPL22L1, RPL23, RPL23A, RPL24, RPL26L1, RPL27, RPL27A, RPL29, RPL3, RPL30, RPL31, RPL32, RPL34, RPL35, RPL35A, RPL36, RPL36AL, RPL37, RPL37A, RPL39, RPL4, RPL5, RPL6, RPL7, RPL7A, RPL8, RPL9, RPLP0, RPLP1, RPLP2, RPN2, RPS10, RPS11, RPS12, RPS13, RPS14, RPS15, RPS15A, RPS16, RPS17, RPS2, RPS20, RPS21, RPS24, RPS26, RPS27, RPS27A, RPS28, RPS29, RPS3, RPS3A, RPS4X, RPS6, RPS7, RPS8, RPSA2, RRAS2, RREB1, RSAD2, RSPRY1, RSRP1, RTF1, RUBCNL, RUNX2, RUNX3, RXRA, RYK, S100A10, S100A11, S100A4, S100A6, S100A9, S1PR1, SAMHD1, SAMSN1, SARAF, SAT1, SATB1, SBNO2, SCAF11, SCIN, SDC1, SDC2, SDC3, SDC4, SDF2, SDHB, SDHD, SEC31A, SEC61A1, SEC61B, SEC63, SELENBP1, SELENOK, SELENOS, SENP5, SERBP1, SERINC3, SERP1, SERPINE2, SESN1, SF3B1, SFRP2, SFXN1, SGK1, SGK3, SGMS1, SGMS2, SGSH, SH3BGRL, SH3BP2, SH3BP5, SH3KBP1, SH3PXD2A, SH3PXD2B, SHE, SHTN1, SIRT1, SKAP2, SKP1, SLA, SLAMF8, SLC16A3, SLC16A6, SLC16A7, SLC1A6, SLC22A3, SLC24A4, SLC25A3, SLC25A5, SLC25A6, SLC2A6, SLC31A2, SLC35B2, SLC4A2, SLC66A1, SLC6A6, SLC7A5, SLC9A9, SLIRP, SLIT3, SLK, SMAD1, SMAD6, SMAP1, SMC4, SMC5, SMCHD1, SMG6, SMIM7, SMO, SMOC2, SMPD1, SNAP91, SNRNP25, SNU13, SNX10, SNX12, SNX6, SOCS1, SOCS3, SOD1, SORL1, SOX8, SP3, SPAG9, SPCS3, SPEN, SPI1, SPOPL, SPRED1, SPSB1, SPTAN1, SPTSSA, SPTY2D1, SQSTM1, SRA1, SREBF1, SREK1, SREK1IP1, SRGAP1, SRI, SRP14, SRP54, SRP72, SRPK1, SRRM1, SRSF5, SSH2, ST14, ST3GAL6, ST6GAL1, ST6GALNAC4, STAB1, STAG2, STARD4, STAT1, STAT2, STAT3, STEEP1, STK38L, STK40, STMN1, STOML1, STRN3, STT3A, STX2, SUCNR1, SUMO2, SUMO3, SURF4, SWAP70, SYAP1, SYF2, SYNE2, SYNGR2, TAB3, TACC3, TAGAP, TALDO1, TAPBP, TARP, TASL, TAX1BP1, TBC1D15, TBC1D5, TBK1, TBL1X, TBL1XR1, TCF12, TCF7, TCIM, TCIRG1, TCP11L2, TEF, TEK, TET2, TF, TFDP2, TGFB1, TGFB2, TGFBI, TGFBR3, TGM2, TGM4, THEMIS2, TIAM1, TIMM10, TIMP2, TIMP3, TLK1, TLR4, TLR7, TM2D2, TM4SF19, TM7SF2, TMBIM6, TMED10, TMED3, TMED7, TMEM100, TMEM106B, TMEM115, TMEM123, TMEM131L, TMEM167A, TMEM230, TMEM268, TMEM35B, TMEM50A, TMEM59, TMF1, TMPO, TMSB15B, TNFAIP3, TNFRSF10B, TNFRSF1A, TNFRSF1B, TNFRSF21, TNFSF10, TNFSF15, TNIP1, TNIP2, TNRC6B, TNS1, TOMM20, TOMM22, TOMM6, TOMM7, TOP2B, TP53INP1, TPD52L2, TPI1, TPK1, TPP1, TPPP, TPRG1L, TPST1, TPT1, TRA2B, TRAF3IP3, TRAF7, TRAM1, TRANK1, TRAPPC11, TRIM25, TRIM35, TSC22D3, TSPAN6, TSPO, TTC31, TUBA1A, TUBA1B, TUBB1, TUBB2B, TUBB6, TUT7, TWF2, TXN, TXNDC17, TXNDC9, TXNRD1, U2AF1, UACA, UBA52, UBASH3A, UBE2I, UBE2Q1, UBE3A, UBL3, UBN1, UBQLN1, UBR2, UBTD2, UNC13D, UNC93B1, UPRT, UQCC5, UQCR10, UQCR11, UQCRB, UQCRC1, UQCRH, URM1, USP14, USP34, USP36, USP45, USP6NL, USPL1, UTP6, VAMP3, VAPA, VAV3, VCAN, VDAC1, VMP1, VNN1, VPS25, VPS29, VPS33B, WAPL, WASL, WBP1, WBP1L, WDFY2, WDFY3, WNK1, WNT2B, WSB2, WWP1, XBP1, XCL1, XPA, XPO1, XPO6, YBX1, YBX3, YIPF2, YIPF4, YTHDC1, YTHDF2, YWHAE, YWHAG, ZBTB16, ZBTB35, ZC3H13, ZC3H18, ZC3H7A, ZC3HAV1, ZCCHC13, ZEB1, ZEB2, ZFAND2A, ZFAND5, ZFHX3, ZFP36L1, ZFP36L2, ZFYVE21, ZMPSTE24, ZMYND11, ZNF407, ZNF423, ZNF593, ZNF704, ZNFX1

Column: ppat.1011685.s007.xlsx-Control-vs-H5N1group_GO_0051607-Symbol
Caption: antiviral immune response than H9N2 AIV infection in lung (Fig 2C and 2F, and **S7 File**)  Up-regulated DEGs involved in the GO term of “defense response to virus” (GO: 0051607) within each cell type of H5N1 group and H9N2 group.(XLSX)  Click here for additional data file
Genes (25): ANKRD17, BCL2, DDX60, DTX3L, IFIH1, IFIT5, IFNAR1, IFNG, IRF1, IRF2, IRF7, MX1, OASL, PARP9, PLSCR1, PTPN22, RIOK3, RSAD2, SAMHD1, STAT1, STAT2, STING1, TLR3, TRAF3, UNC13D

Column: ppat.1011685.s007.xlsx-Control-vs-H9N2group_GO_0051607-Symbol
Genes (12): CNOT7, IFIH1, IFIT5, IRF1, MX1, OASL, PARP9, RSAD2, SAMHD1, STAT1, STAT2, UNC13D

Column: ppat.1011685.s009.xlsx-Control-vs-H5N1-group_GO_000695-Symbol
Caption: type of H5N1 group or H9N2 group are displayed (Fig 4B and 4C, and **S9 File**)  Up-regulated DEGs involved in the GO term of “inflammatory response” (GO: 0006954) within each cell type of H5N1 group and H9N2 group.(XLSX)  Click here for additional data file
Genes (78): ACKR2, ADORA2B, ALOX5, ALOX5AP, ANXA1, AOAH, APPL2, BCL6, C1QA, CCL1, CCL17, CCL19, CCL20, CCL26, CCL4, CCR2, CD200R1, CD47, CD81, CDH5, CMKLR1, CTSC, CX3CL1, CXCL13, CXCL8, CYBB, DNASE1L1, DUSP10, F3, FANCA, GATA3, GGT5, GPX1, HDAC4, HIF1A, HMOX1, HPS5, HYAL3, IL18, IL1B, IL1R2, IL22RA2, IL33R, IL6, IRAK2, JAK2, JUN, LIPA, LYN, MAP2K3, METRNL, MYD88, NFKB1, NOS2, P2RX7, PIK3AP1, PPARD, PTAFR, PTGDR, PTGER4, PTGS2, PXK, S100A9, SEH1L, SOCS3, SOD1, STAP1, STAT3, STING1, TCIRG1, TLR3, TLR4, TNFAIP3, TNFRSF1A, TNFRSF1B, TNIP1, UNC13D, XCL1

Column: ppat.1011685.s009.xlsx-Control-vs-H9N2-group_GO_000695-Symbol
Genes (49): ACVR1, ALOX5AP, APOA1, BCL6, C1QA, C3, CCL1, CCL20, CCL26, CD44, CD47, CD81, CMKLR1, CTSC, CXCL8, CYBB, F3, GPX1, HIF1A, HPS5, IL18, IL1B, IL1R2, IL6, JUN, LIPA, METRNL, NFE2L2, NFKB1, NFKBIZ, NOS2, PIK3AP1, PPARD, PTAFR, PTGER4, PTGS2, RBPJ, S100A9, SBNO2, SOD1, STAT3, SUCNR1, TCIRG1, TGFB1, TNFAIP3, TNFRSF1B, TNIP1, UNC13D, XCL1

Column: ppat.1011685.s002.docx-0-Target
Caption: CA, USA according to the manufacturer’s specifications. Primers used for qRT-PCR are listed in **S2 File**  Primers used for qRT-PCR.(DOCX)  Click here for additional data file
Genes (24): ACOD1, CCL1, CCL19, CCL20, CCL26, CCL4, CCL5, CX3CL1, CXCL13, CXCL8, GAPDH, HPS5, IFI27L1, IFI6, IFIT5, IL6, LY6E, MX1, NOS2, OASL, S100A9, STAT1, TGM4, TNFRSF1B
